Paper: PMC7423359
Source: Rummagene, which extracts columns of genes from supplementary tables. Genes are given as human symbols even where the study used another organism, and not in the table's order.

Column: abb8771_Table_S4.xlsx-Sheet1-Genes_detected_at_least_twice_in_h4E_BP1-hyperTRIBE_711_genes
Caption: abb8771_Table_S4.xlsx
Genes (696): AARS1 ABCF1 ACADVL ACBD6 ACSL3 ACTB ACTN1 ACTR1B ACTR3 ADAM15 ADARB1 ADD1 ADH5 ADI1 ADPRS ADRM1 AGK AGTRAP AHNAK AIP AJUBA AKAP12 AKT1S1 AKT2 ALDH1A3 ALDOA AMPD2 ANAPC11 ANO10 ANXA2 ANXA6 AP1B1 AP2A1 AP2B1 AP2M1 AP3D1 APOBEC3C ARL6IP4 ARMC6 ARPC1A ARPC4 ARPC4-TTLL3 ARRDC3 ATAD3B ATF5 ATG12 ATP1A1 ATP5MC3 ATP5MF ATP5MF-PTCD1 ATP6V0D1 ATP6V1C1 ATP6V1G1 ATXN7L3 AXL BABAM1 BAG3 BAG6 BAK1 BANF1 BATF2 BCL2L2-PABPN1 BIRC2 BLVRB BMI1 BOD1 BRD2 BRD4 BRI3BP BTBD2 C11orf98 CALM3 CALR CAMK1 CANT1 CAPG CAPN2 CAPRIN1 CAV2 CCAR2 CCDC137 CCDC86 CCDC90B CCM2 CCND1 CCND3 CCNI CCNL1 CD68 CDC34 CDCP1 CDK16 CDK2AP2 CDKN2A CDR2L CEBPZOS CFL1 CHMP2A CHURC1 CHURC1-FNTB CIZ1 CKB CLK3 CLMP CLPTM1 CLSTN1 CNDP2 CNN3 COA1 COA8 COL6A2 COMMD3-BMI1 COMMD6 COMMD9 COPA COPB2 COPE COPG1 CORO1B CORO7-PAM16 COX5B CPNE1 CPSF1 CPSF6 CRCP CRIP1 CRIP2 CSDE1 CSNK1D CSRP1 CYB561 CYB5B CYB5R3 DAP DBN1 DCAF5 DCAF8 DCTN1 DCTN4 DCUN1D5 DDA1 DDOST DDX39A DDX47 DDX49 DHCR24 DHCR7 DHPS DHRS7 DHX16 DHX9 DIO3 DKK1 DLD DLGAP4 DNAJB1 DNAJC4 DNM2 DPAGT1 DPF2 DPP3 DPP9 DRAP1 DSG2 DSTN DTX3L DUSP3 DUSP7 DYNC1H1 DYNC2I2 EBP ECH1 ECSIT EEF1A1 EEF2 EFHD2 EFTUD2 EGFR EIF2B2 EIF2S3 EIF3A EIF3D EIF3I EIF3K EIF4EBP1 EIF4G1 EIF5 EIF6 EIPR1 ELOC EMC9 EMD ENAH ERAL1 ERF ERGIC3 ERO1A ESRRA ETV4 EWSR1 EXOC3 EXOC7 F11R FADS1 FADS2 FAM174C FAM32A FAM53C FASTK FASTKD4 FAU FBL FBRS FDX2 FHL1 FKBP1A FKBP8 FLII FLNA FLNB FLNC FN1 FOSL2 FPGS FSTL1 FTL FXR2 G0S2 G3BP2 G6PC3 G6PD GAPDH GATC GDF15 GIPC1 GLS GLTP GMPPB GNA12 GNAI2 GNB2 GNPNAT1 GOLGA2 GOLM1 GPAA1 GPI GPR108 GPR153 GRAMD1B GRB2 GSTP1 HAUS4 HDAC1 HDAC3 HDLBP HELZ2 HIBADH HMGXB3 HNRNPDL HNRNPUL1 HPS3 HSPA6 HUWE1 ICAM1 IFIH1 IFRD1 IFRD2 IL4I1 IL6 ILF3 ILKAP ILRUN IMPDH2 INO80E INTS11 IP6K1 IP6K2 IPO4 IPO5 IRAK1 IRF3 ISOC2 ITGA3 ITPA ITPR3 IVD JAGN1 JMJD4 JTB JUN KARS1 KCNK1 KDELR1 KDM2A KDM5C KEAP1 KHSRP KIAA1191 KIRREL1 KLC2 KLHDC3 KLHL5 KRT10 KRT19 KRT7 LAMB3 LAMC2 LAMTOR1 LAMTOR2 LARS1 LBHD1 LEMD2 LGMN LIF LMAN1 LMNA LMNB2 LRP10 LRPAP1 LRRC47 LRRC59 LSM10 LTAP1 LTBR MAD2L1BP MAFF MAGED1 MAGT1 MAN2B1 MAP2K7 MAP4K5 MAPKAP1 MAPKAPK2 MARCHF5 MAZ MBD3 MCL1 MCM5 MCRIP1 MCRIP2 MDK MED21 METTL3 MIF MKNK2 MORN2 MPC2 MRPL19 MRPL2 MRPL23 MRPL30 MRPL34 MRPL37 MRPL4 MRPL41 MRPL43 MRPL52 MRPS12 MRPS16 MRPS24 MRPS28 MRPS35 MRPS5 MRTO4 MTA2 MTPN MX1 MYC MYG1 MYH9 NADK NAT9 NBPF1 NBR1 NCF2 NCLN NCSTN NDRG1 NDUFA11 NDUFAB1 NDUFB11 NDUFS1 NDUFS2 NDUFS5 NDUFS7 NDUFV1 NEDD1 NEFL NELFCD NENF NFE2L1 NFKB2 NFYC NIBAN2 NIPSNAP1 NME1-NME2 NME2 NME6 NMT1 NOP58 NPEPL1 NPLOC4 NR1D1 NSMCE2 NTHL1 NUCB1 NUCKS1 NUDCD2 NUP153 NUP62 ODC1 OGFOD3 OGFR P4HA2 P4HB PABPC1 PACC1 PACSIN3 PAICS PAM16 PARL PCBP1 PCBP2 PCMT1 PCSK1N PDAP1 PDIA3 PDLIM5 PDLIM7 PERP PFN1 PGAM5 PGM1 PGRMC1 PHB2 PHC2 PHF19 PHF5A PHLDA1 PI3 PI4KB PIGT PIH1D1 PIM1 PIP5K1A PKM PKN1 PKP1 PLCG1 PLEKHM2 PLIN2 PLP2 PLTP PNMA1 PNO1 POFUT2 POLD2 POLDIP2 POLR2C POLR2D POLR2L POR PPA1 PPIE PPP1R18 PPP2R1A PPP5C PPP6R1 PRDX4 PRDX6 PREB PRKCSH PRKRIP1 PRMT5 PRPF19 PRPF6 PRPF8 PRRC2C PSENEN PSMB4 PSMB6 PSMC3 PSMC4 PSMD1 PSMD13 PSMD3 PSMD8 PSME1 PSME3 PSMG3 PTMS PTOV1 PTPRA PTPRF PTRH2 PXN PYCR1 PYGB PYGL QSOX1 R3HCC1 RAB11B RAB1B RAB32 RAB8A RACK1 RALA RANBP3 RANBP9 RANGAP1 RBIS RBM12 RCC1 RELB REPIN1 RETREG2 RGS10 RHBDD2 RHOC RHOF RIC8A RIGI RIOK3 RIPK4 RNASEH1 RNF181 RNPEP RNPS1 RPA2 RPL10A RPL15 RPL17 RPL17-C18orf32 RPL7L1 RPN2 RPS15A RPS2 RPS3A RRAGC RRBP1 RRP12 RRS1 RSAD2 RTCB S100A10 SCAP SCARB1 SCCPDH SCD SCP2 SCPEP1 SCYL1 SDC4 SDCCAG8 SDHA SDHB SEC24C SEC61A1 SECTM1 SELENOH SEPTIN10 SERINC3 SETD4 SF1 SF3A3 SGTA SH3GL1 SLC16A1 SLC1A5 SLC25A38 SLC35E1 SLC35F2 SLC39A1 SLC39A7 SLC4A2 SLC50A1 SLC7A5 SMARCD1 SMARCD2 SMG5 SMIM26 SMTN SMUG1 SNAPC1 SNRNP25 SNRPB SNX1 SNX17 SNX8 SOD2 SP110 SPG21 SPR SPRING1 SPSB3 SRM SRP14 SRRM2 SRSF2 SRSF3 SRSF4 SRSF7 SSR3 SSRP1 STARD3 STK25 STUB1 STXBP2 SUPT5H SURF4 TAX1BP1 TAX1BP3 TES TFE3 TFF1 TFRC TIMCC TIMM44 TIMP1 TLN1 TM9SF4 TMBIM1 TMED10 TMED3 TMED5 TMEM106C TMEM256 TMEM258 TNC TPD52L2 TPGS2 TPI1 TRAF7 TRAPPC4 TRAPPC5 TRIB3 TRIM25 TRIP12 TRNP1 TROAP TRUB2 TSPAN5 TSPO TSSC4 TTC7B TUFM TXNL1 TXNL4A U2AF2 UBA1 UBE2D3 UBE2H UBE2Z UBL7 UBXN1 UBXN4 UCK2 URGCP-MRPS24 USE1 USP11 USP15 USP22 USP5 UTP4 VAMP3 VARS1 VAT1 VCL VHL VIM VIRMA VKORC1 VPS37B VPS4A VPS51 WDR26 WDR45B XPO6 XTBD1 YARS1 YWHAG YWHAH YWHAZ YY1AP1 ZC3H7B ZC3HAV1 ZFAND3 ZFR ZMAT5 ZNF207 ZNF428 ZNF598 ZNRD2 ZSWIM7 ZSWIM8 ZYX

Column: abb8771_Table_S5.xlsx-method_1-Human
Caption: abb8771_Table_S5.xlsx
Genes (90): ACTB ACTR3 ADRM1 AGTRAP ALDOA AMPD2 ANXA2 AP1B1 ARPC1A CAPG CHMP2A CHURC1-FNTB CIZ1 COPA COPB2 COPE COPG1 CORO1B CYB561 DDOST DDX39A DLD DNAJC4 EIF4EBP1 EIF6 FBL GAPDH GMPPB HDLBP JUN LRPAP1 MAGT1 MRPS16 NDUFB11 NME1-NME2 NOP58 NPEPL1 NUCB1 PCMT1 PDAP1 PGAM5 PHB2 POLR2C POLR2L POR PPA1 PPP2R1A PRPF19 PSMB4 PSMC4 PSMD1 PSMD13 PSME3 PTRH2 PXN RACK1 RCC1 RELB RPL10A RPL15 RPL7L1 RPN2 RPS15A RPS2 RPS3A SCCPDH SDHA SDHB SERINC3 SETD4 SLC16A1 SLC39A7 SMARCD2 SNRPB SNX17 SOD2 SRSF2 SRSF3 SRSF4 SRSF7 SSR3 SURF4 TLN1 TMED10 TMED5 TPD52L2 TXNL1 UBXN1 VCL YWHAZ
